Paper: PMC6962251
Source: Rummagene, which extracts columns of genes from supplementary tables. Genes are given as human symbols even where the study used another organism, and not in the table's order.

Column: fimmu-10-03010.nxml--CD
Caption: The canonical ICs, involved in tolerance are indicated in bold. See also Tables 1, **2**  Emerging human NK cell checkpointsCD276CD226CD366CD223CD279CD152CD112RCD96
Genes (8): HAVCR2, CD226, PVRIG, PDCD1, CD276, LAG3, CD96, CTLA4

Column: fimmu-10-03010.nxml--Receptor
Caption: The canonical ICs, involved in tolerance are indicated in bold. See also Tables 1, **2**  Emerging human NK cell checkpointsCD276CD226CD366CD223CD279CD152CD112RCD96
Genes (7): PVRIG, CD96, LAG3, CD276, TIGIT, CTLA4, HAVCR2
